Paper: PMC2640357 (part 7 of 10)
Gene lists read by software from the paper's tables and supplementary files (Rummagene). Names were converted to human gene symbols, whatever the organism studied; row order is not kept.

Column: 1471-2105-10-42-S1.xls-Sheet1-mgh
Genes (1925): GMEB2 GID8 ERCC4 SRRM1 SMURF2 FRA10AC1 GTPBP1 SETDB1 DPP3 MGAT2 WBP1L NSD2 MPLKIP SLC4A1AP GNB2 TIAL1 TIMM23 JAGN1 CEP20 TOR1A CCDC86 C18orf21 SULT1B1 PLXNB1 ATP6V0A1 BLCAP ZDHHC3 RPUSD3 UNG HOXD3 ACBD3 SCAND1 MIER1 PHACTR4 ESCO1 WDR13 ZMYND11 ASTE1 HSPBP1 OXA1L LETMD1 ACP1 CWF19L1 CWC15 BRAT1 ZSWIM8 AIFM1 TTC31 ELL RBX1 ISOC2 RNF40 GNPDA1 STT3A IWS1 NDST2 METTL17 CRELD2 SRP14 TMED2 DNAJB14 ZFP90 NDEL1 KDSR TACC3 SVBP ATP5MC2 DCTN2 CBR4 STK25 DNASE2 TLNRD1 RTF2 ZNF227 TRIM43 KLHL18 KMT2C MKNK1 ZNF496 CSNK2A1 PAWR MED8 PJA1 ALDH16A1 PCNT AAAS MRPL21 RPL13A SPG7 TRIM52 MRM2 FIS1 FLT4 YTHDF3 MAP7D1 PSMB2 POLE4 GBF1 GCC1 PRRC2C NUP133 PARP6 ARHGEF10L PMPCB DYNLL1 STX8 MIS12 SLC25A38 TUT7 VPS4A IRAK1 ZSCAN10 SUFU KIF2A ARFGAP3 PUS7 TBC1D13 ATXN2L RND3 RALBP1 KIAA0930 DOCK6 FLNB WAPL CCDC38 ARPC1A PI4KA HRAS UPF2 MSRB2 ZC3H12A OGFOD1 SDAD1 GLT8D1 PECAM1 ATRAID KDM1B SF3A1 GOLGA5 TMEM42 ALS2 PHOSPHO1 BBX MLLT1 COG4 TRPC3 CUL1 NIBAN2 RAB2B SLC39A3 SMPD4 SNTA1 MLH3 ABHD17A WDR83 ASCL2 FYCO1 MBTPS1 TEX10 PITHD1 RPL26L1 ZNF410 PCBD1 CXCL16 YME1L1 UBQLNL GTPBP2 TCTN3 METTL3 NHSL3 CAAP1 SERINC3 CPSF6 CARM1 PPHLN1 TMED10 KCNIP4 BCKDK UCKL1 UNC50 NAT9 REXO1 HMGCL FBH1 UBTF SRPRB CA5B TREM2 PPP6R3 ALG3 CSNK1G2 RPS27A MADD LIMK1 NOP16 TOMM40L TINF2 ETHE1 ATP6V1F FAM219A GALE NACA RDH14 LACRT AKAP8 CENPM DDX46 EIF4B SPAG7 PSMA5 TRPV4 PDSS2 TRMT2B PRM2 NUP43 ICMT ARHGEF9 TUSC2 CHERP SRSF5 ORC5 GPATCH8 MORF4L1 ATR SLC12A9 FBXO31 WDR5B TM7SF3 CHGA PPM1M ZMAT2 BRPF1 DISP1 SNRNP48 PPP1R13L AP5Z1 PITRM1 TXLNA TBC1D22A NCOA5 HNRNPH3 P2RY6 CLTA GZF1 SREK1 MED12 NUCKS1 CIZ1 AGAP3 NOP14 AHNAK EMP2 RPS29 NKIRAS2 CNPY2 SCAP MYD88 TNFSF8 TMCO1 PPP1CA PNKD MAU2 RNF149 TOMM7 SMYD4 NFKB1 CDC50A LAX1 SMIM12 SRP68 SELENOS UXT EIF5A CLSTN1 ZMYM2 PUM2 RAP1GDS1 COL4A1 PELP1 TFDP2 STARD3NL SNX14 IRF2BPL HPCAL1 TBCCD1 HDHD2 OXR1 INPPL1 STK16 RHNO1 NDUFA3 CYP2R1 CCDC6 NODAL ARIH2 COA4 PANX1 MTMR1 SGPL1 NEDD8 RNF216 HDHD3 ARPC5 NF2 SDHC PNN PRRX2 RNF7 ATP6V0E1 ARNT STK11IP KRTAP4-11 MEAF6 LDB1 NIT1 RXRG TNFAIP1 SH3BP4 MTMR6 KCTD10 ANKFY1 MTPN CGGBP1 MTMR9 ZNF700 ALKBH1 UBL4A PLAT RSAD1 ZNF148 WFS1 EEF1D EXOSC8 MMGT1 ANXA4 MKNK2 COX7A2 SRSF10 SNX6 ANKRD39 UBL7 DCP1B MIS18BP1 STUB1 CCNL2 PRDX6 TLCD1 SELENOH RAB11FIP3 KAT8 POLR1A CHTOP MACROH2A2 WDR26 CALM1 RPL10 CMAS ARHGEF5 CAMSAP1 POLA1 BABAM2 TMEM50A ZNF3 VPS52 CD248 KIF3B POU2F1 STX18 LDLRAP1 CDC26 FOXJ3 VPS33B GSTK1 PARK7 NDUFAF5 LAMP1 MYL11 UBQLN2 ACVR1B WDR44 ZNF264 ZKSCAN2 TMEM205 CLIC1 IVNS1ABP SKAP2 ZMYM1 FASTK TBL2 ARID2 PSMF1 WDR74 AP3B1 TSC1 AXIN1 TOR3A SNX4 TRIP4 TAF1C NFYC TRRAP APBB3 USP1 GNA12 TUT1 UBE2R2 LEMD3 SLC25A13 STX10 ALDH18A1 BIRC2 STAG1 KDM3A GTF2I C11orf68 TTC9C ZXDC B3GALT6 PHYKPL TNKS NAIF1 SELENOM ZNF318 RGL2 E2F6 ALG9 NGRN CCT4 CD160 KCNE4 MANF CTHRC1 TMCC1 CXXC1 POLR3E MRPS35 POLM TMEM9B WDR73 PLK1 RBM28 FGFR3 ECSIT NOP10 SPTLC1 EXOC4 TPRG1L GET4 VPS4B OR5P2 XIAP NIT2 EDRF1 COPZ1 VMA22 CUTA SURF2 CSF1R GANAB POMGNT2 TCN2 EXO5 NOL10 BIRC3 DYNLT1 SDC3 MXD3 NUP93 IFNGR1 GALK1 ISLR GOPC SLIRP CKS1B TRIM24 ATG12 CIAPIN1 RSPRY1 GM2A AKR1A1 ZNF142 OXSM PSENEN MGRN1 ZFP91 ZNF319 CMC2 WIPI2 PIK3CB DPY19L3 LARP4 FAM53C FNBP4 PRPS1 RER1 STK24 DDX3X SUMO1 SPAST RABGEF1 RWDD1 AFTPH FAM120B MGST2 SLC39A9 OSBPL5 UTF1 MICOS10 PPP1R35 DDX47 EHBP1 EEF1AKMT3 PAN2 NR1D2 SPACA9 NUB1 DAXX SPTBN1 CBLB PAIP2 TMOD1 HDHD5 BNIP1 SECISBP2 DUSP18 BASP1 ZNF574 RBM22 NR4A2 MEF2D RPL36 PHF5A SMAD5 RNF103 UBR5 GID4 BABAM1 SRGAP1 PJA2 TM6SF2 MAGEA8 CAMKV NUCLEOLIN RFXANK TOB2 GTPBP3 GUCA2A TNPO2 NOP56 CHAMP1 HPS3 PTPA MTHFS PSMD14 MRPS15 CAND1 SET ACBD5 ZNF551 KIZ DESI1 MTRES1 SLC35E1 TXN GNPAT USP8 IGLL1 MBL2 KANSL2 SAR1A ZNF746 UBP1 RLF TRIM26 RBSN BTBD7 PSMB5 KATNBL1 TRMT10C UCP1 SLX4 EFCAB14 LAMTOR2 UBAP2 CLEC16A RHBDF2 PRP4K THOC5 MAP3K4 PHIP DNAAF5 MRPL24 CANT1 CNOT6 GTPBP8 PPM1B CCDC91 EIF4G3 TPMT CHD4 SPECC1L MLPH CCDC25 MT2A ADIPOR2 ANXA11 SFRP2 CXCL13 CSTF3 RERE XPO5 MOGS ORC3 ID3 MAML1 TSN ABCB7 SCARB1 SEPTIN4 DNPEP IMP4 EML4 ELOF1 PSME3IP1 MSX2 RPUSD2 POLD4 PKP4 STRADA SLC71A1 PPP2R3C FHIP2B TNFRSF11A POLG ZDHHC18 RAB3GAP1 MAST2 ZNF346 HTR1D ZNF790 TMEM59 CDADC1 HAGH SYVN1 DDAH1 C5orf15 RHOA ZNF436 VPS13D SNUPN ZBTB24 NDUFV3 CTNND1 BAZ2B STAT2 MRPL30 CACUL1 ZMYM3 UPF3B CLTRN SNRNP70 USP48 CAPN3 CYTH4 SKP1 HACD3 RNPS1 TDRD3 CCDC174 GHITM SSR3 TMEM230 PIH1D1 TFB2M DNAL4 MLEC MORN2 ZNF598 UTP11 PAIP1 CNNM3 LARS2 USP30 HTRA2 TP53BP1 SND1 COPRS ITGAE B4GALT4 RPL6 YTHDF2 TMEM87A PHTF2 STK40 FOCAD ALMS1 SST LARP4B SEPTIN7 ATP9A AP1M2 NCAPH2 DAB2 BRD7 UBE2D4 ALDH3A1 PSEN1 RBFOX2 ARF6 GLA EMC7 RPE ZNF449 YWHAB DHX30 MARCHF2 GLTP ADPGK NISCH SSBP2 POLR3B KANK2 MRGBP ZNHIT1 GABARAPL2 CEP85 RNF111 TMEM126A MFRP MRPS18B MAP4 EED UBALD2 MFSD12 CHMP4B LUC7L3 MARCHF7 ACTR3 CCDC97 ARMH3 POLE TSPAN8 HAPSTR1 EIF3F TMEM69 DERA METTL16 RTL6 EIF5 FOXS1 FARSB CROCC ZNF564 GGPS1 TJAP1 ASAP1 CHCHD2 PPP1R11 PSMD1 H1-1 NACC1 TOP3B HS1BP3 GEMIN4 ZFC3H1 ZHX3 IPO8 ANKMY1 SCAMP3 RASSF1 NAGK FNTA POLR3H POLE3 INO80 GCDH RPS3 ATP5PD SNAP47 TAS2R3 NAA30 RPP25L SWSAP1 PLD2 WASHC3 PRDM4 DNAJC8 G3BP2 APMAP CLASRP WDR75 CAPRIN2 MSRB1 RC3H2 UBQLN4 GNB4 ZNF511 FBXW2 RFC2 UBE2O JAG1 PUF60 LARS1 WTAP UBR1 FAM156A MACROD1 SEMA3G SYTL4 NSD1 CAPRIN1 DDX24 ZMYM4 MUTYH CLPTM1L ATP5MC1 DEDD ZNF75D TECPR2 RBM3 SLC35B2 INTS15 TAF11 XRN1 ZCCHC8 BRI3 ATXN10 IFT52 ANAPC13 LENG1 VGLL4 CTCF TRIM35 DDX56 RAC3 GABRB2 ARFIP1 ILF2 SPTBN4 SP3 MFF LHFPL2 AGRN CAVIN3 NFYB IGFBP3 MNAT1 IFFO1 MAPK8IP3 ARHGEF7 C6orf120 CUL4B LSG1 RASD2 PSMC4 FEZ2 TICAM1 RAD23B HIF1AN TPM3 KMT2E ISCU NDUFA6 SNIP1 ZBTB7A SELENOW IER3IP1 ABHD8 MRPL34 TAF10 EPM2AIP1 PTDSS1 VARS2 HARS1 OGA ARID4B ANKS1A PGS1 EIF4ENIF1 GNS TNFSF12 PCID2 TRAPPC6B BRMS1 COG5 GSTP1 SSRP1 KRTCAP2 NUMB EPN1 SLC66A2 VPS18 SUCLG2 FUBP3 BAZ1A CSDE1 RPL5 ZBED1 SRSF6 CCDC59 GPR32 UTP4 DPM2 EIF6 KNG1 SPOP INPP5E E2F5 PRUNE1 PSMG2 SURF4 ZNF446 GARRE1 UTP6 PRKACA EIPR1 NOL7 NCOA4 ZNF672 YIPF1 ARHGAP31 TXNDC12 GFM1 NSUN4 ARL8A EPC1 MCTS1 EMC3 PHF11 SURF1 TMEM41B SNX19 NEK3 TMEM138 SLC38A6 PRRT2 DDC ORMDL3 B4GALT1 RALGDS TMSB10 DTNBP1 KDM3B POLR3D KLHL17 CDC16 FAU PKNOX2 ALDH4A1 SLC44A1 MZT2B SMAP2 PLSCR3 COG7 SEC31A PELO PLXNB3 PCDHGB6 PRKAG1 CSNK2B MRPS23 MTX2 TXNL1 SLC6A20 TOPBP1 DNAJB12 ATP6V1G1 ENAM TBC1D14 RIPK1 FRG1 RPS19 RGS9 IKBKG CHFR SQOR NOC3L TIMM8B RPP21 SNX5 WDR91 DOLK CAPN15 ZBTB6 SNX27 CDKN2A NEK9 TCOF1 PILRA KPNA2 NDUFS6 FYTTD1 TWNK ZMAT3 TENT4A VEGFB KHDC4 SUMF1 SHB ZHX2 MYBBP1A ETFRF1 ZNF32 EPN2 STRIP1 POLD3 ZCCHC17 NICN1 ELP1 UBE2J2 DOCK4 NSMCE1 ZFAT SNX11 ICE2 CTC1 ERLIN1 LZTR1 HDLBP TSPAN14 CES2 LTAP1 NAGPA UBE3A PTPN7 GPS1 BBS1 RABGAP1 DBNL SPG11 CSRNP2 SIRPA MAP1LC3B FERRY3 PRDM15 TMEM14C UQCR10 TAF13 HAUS4 RNGTT ZNF180 QTRT2 IQCE SLC12A7 FBXL12 RO60 DDX50 NDUFB10 RTCA YPEL5 PMS1 RBM17 BTF3L4 ESYT1 RSL24D1 TAB3 PPP1R21 SF3B2 TSPAN10 MAPKAPK5 RNF167 VASH1 TAB1 FBXW4 TRUB2 LRRC59 RPL23A EIF3A RAP2B BAHD1 STK35 RTRAF DICER1 ESS2 EXOSC10 NDUFB11 SOCS6 MTR KDM4D APCS PIP MED27 ZNF343 ZNF875 HUWE1 ZNF646 PDZD11 RAB10 TSFM FBXW5 HLA-E CWF19L2 PHF21A R3HCC1L RORA YAE1 VPS26A CYB561D2 GRPEL2 NUMA1 SKIC8 CCDC57 POT1 NSFL1C ULK1 R3HDM1 PKNOX1 HDAC4 FAM193A SH2D3C DPP8 OSBPL11 SPTAN1 PTMS CHSY1 GLRX5 RAPGEF6 SSR2 CS C1orf54 UBN1 DUSP23 ALKBH6 MC1R ZNF146 NDOR1 TBK1 IGF2R MBD6 CD93 SERINC1 NME3 WDR7 SERPINA5 SRRM2 ZNF592 TUBGCP2 KMT5A EIF2B4 PCMT1 DDX42 USP25 EHMT1 SYT17 COPB1 EIF5B NELFCD TMEM208 RHOC IP6K2 DUSP4 ESAM PICALM QKI TIMMDC1 SERTAD1 INHA PARL MRAP2 ALDH2 RPS9 MPZL1 RNF11 POGLUT1 RPL11 RP9 TMEM260 GTPBP10 BTF3 AURKAIP1 MICALL1 RAB11A ANKRD27 MIEF1 GYG1 PPP4R3B ANKRD13A NEK1 MINDY3 POGK RFT1 HIRIP3 WDR4 APTX DROSHA DRG1 TPM4 SEMA3B SACM1L SMOX CYREN DIAPH1 NDUFB1 MED9 EXD2 ABCC10 SH3GL1 MSTN TSC22D1 DDT TRAPPC8 SNAPIN SRSF2 PNMA1 NKAPL PPIH EEF2 SMUG1 AMPD2 NKRF TRIM11 PTTG1IP NRBF2 GRSF1 SFMBT1 POMT2 ZNF638 COQ9 SOX10 DHX9 RHEX MYO1C IPO11 ERLEC1 PDE6G RRAGC SENP7 RPS3A TRMT112 PRORP RBM14 PGK1 IQSEC1 ADCY6 CHUK PSMD13 KDF1 CIDEB NCOR2 SLC25A42 CEP68 TRMO RCL1 SSR4 LPIN2 BLOC1S5 PIK3R4 MTCH1 ANKMY2 RPL27A CMIP MTREX LAPTM4B USP40 TEPSIN EPS15 GATAD1 TUFM ZFAND5 MED18 NDUFC1 S100PBP BRD9 NDRG1 FGFRL1 CBX5 PACSIN2 INO80E KDM4B TATDN2 ABI1 EPC2 SFXN3 CDC37L1 CIC CD80 TERF1 SIPA1L1 FOXJ2 CERS5 MCUR1 RBP4 NDUFS1 SIRT5 AUP1 ZNF438 KDM2A GCN1 CASC3 WDR47 ATP6V0A2 RFX7 CLEC7A UBC NOL8 MYO9B FBXW11 TRAPPC4 GLOD4 REEP5 RNF20 DNAH3 RETREG2 NCBP1 SRPK1 TRIP12 PRPF31 C1orf52 CAPNS2 TARBP1 MMS19 AP3M1 NAT10 GNL3L SIX5 FAF1 CACYBP CCHCR1 ZNF317 AP1B1 BAG5 RPS11 CHST14 LEMD2 DUT TKT HECTD3 PITX2 HSP90B1 CUL3 ABCF1 NMUR1 GORASP1 RAMAC PSMC5 RNF125 ZNF184 ABCF2 DGKZ ATP6V1E1 SAP130 SCG3 GON4L YIPF3 TRPM5 PPP1R14B AP1G2 GPR107 DYM PDCL3 PARN HEATR5B AP3D1 PKD2 BOLA3 UHRF2 TYSND1 MRPS11 ITPA XRCC5 ARMC10 WHR1 DNAJC13 APRT SUGP2 NONO TFAM PIGF TUBGCP6 ARL6IP5 APH1A SLC3A2 RIC8A SNN ZER1 CD19 RANBP6 RPS27L FHIP1B NDUFS5 HINT2 SLC25A33 NUDCD1 MYOZ2 KPNA1 SETX METRN ARFGAP2 GOLGB1 C1orf174 DNAJA3 SZT2 FBLN5 CCT2 NECAP1 ZNF20 IRF2BP2 HDAC6 KXD1 RFX1 POLR2C PTPN23 CKLF GLMP ZCWPW1 DIRAS3 GFRA1 LRP10 NDUFA2 VARS1 BCL2L12 CGRRF1 FBXW8 COX6C DAGLB MYL4 TAX1BP3 CAPZA2 TSLIG3A ALDH9A1 ARF1 KBTBD2 MRTO4 VPS26B SMAD7 RUFY1 TMEM60 TEX261 ATP9B TSNAX CAST BMS1 RPL7A OCIAD1 WDR1 BICRAL PLP2 EIF2S2 EIF2B3 SNW1 MESP1 FAM234A NFE2L1 ZBTB4 ACAD9 TULP3 UBE2I DDX17 ZNFX1 MTFR1L MRPS27 TRPT1 PABPC4 JAK1 TDRD7 SF3A3 BICRA TOGARAM1 PSEN2 DNASE1L1 WDR19 SNRPB ITGB5 TESK1 DSTYK EEF2K USP39 CAD HCCS MVB12B NGF RRM1 PTMA TMEM39B GIT2 ABHD16A ANGEL1 CDC42SE1 RHBDF1 ZNF282 AREL1 TMEM9 GOLT1B EIF2AK3 DTX3L DYSF RINT1 NDUFAF4 AAMP ZC3H10 RBM15 RRP15 ASB1 FRMD8 MKKS TXNDC17 MRPL22 FNDC3A RANBP9 ST13 UBE4A RCC2 GARNL3 RAB1B ASAP3 CNRIP1 CDS2 ROCK1 CPS1 TFIP11 PLPP6 CLOCK KIAA2013 EXOC7 MYH9 ZNHIT6 HERC2 STYXL1 TRMT6 CST3 TJP1 RANBP3 KDM2B MAK16 AIDA RIOX1 MKRN2 AHSA1 GGNBP2 VPS50 MPRIP SNTB2 PTGS2 LRRC37B RTL10 UBTD2 SEC13 MTF1 NIPSNAP2 CHAF1A PLEKHO2 ZNF337 FAP CBFA2T2 WDR20 PLCG1 CKAP5 TBC1D2 ZNF609 QPCTL OCEL1 ALG14 KANSL1 PCBP1 YARS1 COMMD1 NDRG3 HTR3A SGTA TBC1D23 TBP BTBD6 BUB3 MRPL37 MRPL9 UBQLN1 FIP1L1 NR2F6 ZNF766 ADAP2 MRPL14 IRX3 CDCA4 TOP2B ARHGAP22 AMBP NAPG TMEM204 FEM1C CDIPT ASXL1 MDN1 SLC4A2 WDR6 TRIM8 MRPL16 GPHRA SELENOK ACSBG1 SHISA5 ELP4 ORMDL1 APPL2 POLR1F RNF185 ZNF276 MTCH2 PODNL1 HECTD1 SGSM2 SHLD2 DDX51 HDAC8 SRRT DCTN4 MRPL36 TPCN1 RBCK1 PIK3C2B STX5 KPNA6 CMTR1 AGL DTX3 SZRD1 FAM13B ETFDH C5orf22 RPS8 TRPC4AP RAVER2 DNAJB2 TYW1 ARL4C TAX1BP1 FCSK EBP NUP35 ELK3 NR2C1 LIME1 ATMIN NIP7 COPS2 SLC25A28 SUN1 GAK MATR3 MAP4K5 CHD3 FXR2 SLC35D2 ZSCAN21 GIGYF2 UBE2N TBC1D2B IRF7 TMEM242 RPLP2 LRCH3 KDM1A PIGG ZDHHC7 UBA7 GATAD2A LIG1 IFIT3 MCAT SLC9A8 RIMKLB PPP3CB RMDN3 CEBPZ TNIP2 BRCC3 ATAT1 WDR45 PRKD2 FHIP2A OAZ1 GALNT11 SULT1C2 SEC62 EBPL DZIP3 BSG H3C10 CPA3 HTT AKT2 ARPC2 PITPNA CCNI PIK3R2 ATXN2 CDK5RAP1 SLC37A3 TRIM28 TPP1 RBM39 EPRS1 NOTCH4 RB1 PLEKHA3 POFUT2 RPL23 MPI MRPS17 SMG5 SFXN1 NDUFB8 TSEN15 ZDHHC5 GAL3ST4 KATNIP POGZ GTF2E2 VAMP4 MBD2 PTPN9 POU6F2 AKR7A2 ZBTB35 IL4R GGA3 KLHL9 ARHGAP21 CD2BP2 EIF4A1 CCDC12 IPO4 REXO4 CCNQ RPIA ARHGEF3 SSBP1 BCL10 GEMIN6 MOB1A FAIM2 MYO9A STK10 CTR9 GLB1 C19orf12 TSC22D3 NSF COLGALT1 AKAP17A SCFD2 GLE1 GUCD1 MTMR4 ZDHHC6 DYRK4 TCF7L1 GMPR2 VPS39 SOD3 H3-3B TBC1D20 COX10 B4GALT7 ARB2A TDP1 RBM6 RNF130 MDC1 TAF5L ELMO2 DHX40 ZBTB33 MAPK13 ZKSCAN4 ZC3H3 PFDN5 VBP1 COA3 UQCRC2 ACAP1 EIF3B THAP4 EIF3M ACLY ANAPC1 ERGIC2 RXFP4 MFN2 GPKOW TMEM109 CPSF4 BAZ2A KSR1 IFT172 FARS2 DENND3 SEPTIN9 ZNF106 KLHDC1 PSMA6 PARP16 AGPAT3 PANK4 ASB6 RELT ZNF398 SLC2A4RG SARAF LOXL4 RTN4R WASHC4 ZC3H15 SLC44A4 GFM2 ARHGEF18 LYPLA2 MFSD1 PPP1R2 TNFRSF10B ITPR3 KLHL26 NADK FNTB KLF13 KRIT1 PHF23 PPP1R26 TOMM22 INTS11 ZNF589 DHX32 DHDDS CCT7 STX6 IDH3B PCDH18 DHRS12 TFE3 IFNA6 RITA1 METTL13 SLC25A14 TRA2B ANAPC7 NR0B1 AFG3L2 QRICH1 STOML2 SPTY2D1 PRPF8 CCDC24 RUSF1 NDUFB2 TDG SETD7 MYL6B DDB1 LCMT1 COQ4 THYN1 MC3R SUSD1 BRPF3 NIPBL PSMC1 TRIT1 RIF1 CFB SPRTN KIAA1191 RABIF PPIE BICD2 GBA2 CNKSR1 UQCRH RMP64 DYRK1A TMA7 COX7C NUP205 VPS37C FTL MRPS33 POMT1 SLC2A8 PPP4R1 VPS26C MRPL43 MRPL35 DNTTIP1 POLR1H TSPYL1 ZSCAN16 XPO6 AKR1C4 RAB11FIP5 PRMT5 PRPF4 NOL9 TM9SF3 NIF3L1 CDK7 RRP36 RALY WDR18 THRAP3 PPP1R12C ZMPSTE24 AZU1 SUCO THUMPD1 SH2D2A IFT22 RHOG HTR1A YJU2B ZNF557 ZFTRAF1 RAD17 LRRC47 PPRC1 EWSR1 MED19 ZNF544 SMARCA4 UFC1 CD70 SYNE4 CHD8 ARHGAP45 TBPL2 ABHD13 ISYNA1 TMEM38A

Column: 1471-2105-10-42-S1.xls-Sheet1-nki
Genes (1949): PRDX5 SAP130 NOP53 ANO10 BLOC1S1 NUBP2 ATP5ME MPC2 SOD1 SNAP29 SERINC3 RPL13A MYL9 TMED2 NUDC KCNAB2 ACTR10 EIPR1 CD9 GFOD2 RAB35 METTL9 NT5C TCF25 RPL36 ZCCHC7 BOD1 GNB1 ATP6V1F PCBD1 H3C2 TDG NISCH CARM1 CENPB MORF4L1 MIF HSPBP1 AIFM1 TMEM184C NAIF1 ATP9A SCAF8 INTS15 SAFB ARHGAP45 ING4 ZNF207 SNX2 PTPRF ILF3 ATP5MC3 FAM120A PSMD1 TMEM115 AP3S1 TAF6 MADD VASH1 MT3 SYDE1 TSC22D2 MXD3 AIF1 KDM1A ZNF281 SUCLG2 SURF1 TANGO2 CAB39 TLN1 ADRM1 ZSWIM8 MTCH2 ACY1 PRKACA GRB2 TSC22D4 BOLA3 UCKL1 GPAA1 PLTP RNF11 DAD1 GMEB2 FAM50A ST6GALNAC6 PWP2 GPX4 FUS ZFP91 NCOA4 ECD MLXIP CNOT4 SDHA FARP1 GNPTG CARD19 CDC42SE2 SNX5 DHX15 FOXP1 VPS37C UQCRH ATP1B3 FNBP1L SIRT6 SCAMP1 TEAD4 OSGEP EIF2B1 TMED10 RHOC DDX54 PLEKHM1 SCRIB UFD1 NDUFB3 ECHDC2 PFN1 SLC39A1 VPS29 RPL8 ZBTB33 GNG5 MAP4K2 KDM4A HIPK1 SMARCA5 PFDN2 RNF40 NDUFS5 NDUFS2 CEP170B MORN2 FURIN ACD FRG1 HYOU1 KLHL25 SRSF5 API5 SEMA6C RBBP7 LRRC42 RPL13 PSMB4 TRIM33 TM7SF3 SRSF11 ABHD12 NUP214 BATF3 ZFPL1 AASDH HIF1AN UBE2N ZMPSTE24 SNAP47 CIZ1 MAPK11 HTRA2 RAB1A TXNL4A CNIH2 CLTC SLC35F6 SLC25A22 DROSHA ADAR NINJ1 PAF1 THAP4 TAF10 ERF ESYT1 MED23 ARMC6 UFSP2 C14orf119 NEUROG3 ZNF106 DENND5A SLC30A7 PDCD6 HOXC10 R3HDM4 FAU RTRAF TPRA1 ADAMTS10 PSMC1 VIM SRSF4 SLC25A39 MKRN1 ESRRA NDUFB2 PSMA7 MDH1 KDELR1 H3-3A RABEP2 ATG3 TYW1 SRI FUBP3 MSRB2 SDR39U1 SSR1 RHEB LAMTOR2 SRRM1 COPG1 RPL6 TRPM4 DTYMK TMEM138 TMEM9B MGRN1 CSNK1A1 KARS1 FIP1L1 SNRPD3 MPG NKAIN1 RPN1 MVP PPP1R8 HSPA4 TNFRSF14 TPGS2 WBP1 NIT1 HNRNPA1 IVNS1ABP RPL24 PUF60 VIRMA SNX6 EEIG1 SEC11A FKBP3 FEM1A RABGGTB TTLL3 ZNF622 HNRNPA2B1 ATP5F1C EEF2 SDF4 AKR7A2 CACFD1 GTF2I SLC15A4 NOTUM XKR8 ZNF16 ZC3H3 GABARAP TICAM1 MACROH2A1 PPID XPC COX17 EXOC3 NFKBIA FCGRT CPA5 KEAP1 ABCF1 SIVA1 MPV17 HNRNPF MPC1 SAFB2 IQSEC2 SDSL TCF3 LTBR STOML1 LAGE3 RPL4 THOP1 GPX1 RPN2 SLC25A12 MAPK7 NDUFB9 COPS6 NAA38 ATAT1 TFAP4 TRIM24 CTSH NUMB DPEP3 LRSAM1 ZDHHC4 PANK2 TFG TSEN15 BCL7B MRPS24 COX4I1 GCK GNPNAT1 CASP6 LYPLAL1 NTMT1 DGUOK ZNF219 SNRPD1 COMMD3 PCDH1 PEX14 ADISSP EIF3F TNFRSF10A MTX2 HSPE1 CLN3 MRTO4 RHOA ARPC5 NDUFB4 CHMP1A PDIA6 EIF4E2 SRCAP RAB8B NPTN MSH6 SELENON RAB13 HADHB MYO9A SCO1 DDB1 BAX MPI OTUD5 RPL28 TMED3 TBCA TMEM109 RPL15 RPL22 HMGCL ARPC1B DCAF6 UBTF CNBP SCFD1 XRCC1 ADPRS NEK4 HSF1 LDAF1 CALR CTR9 DHX9 ATP5PD ATP13A2 EFTUD2 DDOST AGPAT1 FAM156A SART3 RPS13 PIP5K1A GDI1 THYN1 CDC42 WDR46 U2AF1 SPATS2 SFXN4 MEA1 UFC1 DYNLL1 STK24 TMEM39B PRDX6 ALKBH7 ZNF32 STAG2 ARL8B SUSD6 DNPEP CHERP CTDNEP1 BCAP31 SETDB1 RPL11 PTPRA RSBN1L EIF4A1 PGRMC2 COL18A1 CHCHD6 ARPC1A GSPT1 SLC39A13 DAZAP2 PTPN18 ATP5MC1 DNTTIP1 BCL3 MYRF WDR1 TTC31 CNOT6 H2BC3 SH3GL1 DDX1 HSBP1 DNAJA1 HMGN2 KLHL22 C7orf25 EIF5 CBX1 HNRNPAB PGRMC1 SEMA4C COX8A PPP2R5E ERH NDUFA1 TBC1D9B POMT1 SIRT2 PSMC5 DBI SQSTM1 SCAMP2 TBC1D2 POLR2A MFN2 RPL17 COX5B BRPF1 ALG1 PPP1R16A EIF3B CMTR1 TMBIM6 ZNF446 MATR3 STK11 PHPT1 CDK5RAP1 TOP1 MIX23 MYH9 SF3B2 RPS21 TGM3 BRF1 USP10 RNF4 TXN DUT UXT PRRC1 CSDE1 LY6G6C NHLH2 GORASP2 GGA1 ASPSCR1 HADHA DDX42 SMS SHC1 DELE1 TRAF3IP2 AUP1 RPL41 LRPAP1 VIPAS39 FOXN3 ELOVL1 SEMA4F GTPBP6 CNOT8 NSMCE3 ARF3 MTHFS OAZ2 COX7C ARID1B SEC13 VARS2 SRP14 ISCA1 RPL5 RBBP4 PCCB PTPN6 RPS2 TRIM11 MGME1 C5orf15 PARN PITX3 ZNF706 LIMS1 TARBP2 CDK2AP2 KCTD20 SFXN3 CHMP2A PARP4 TRIM14 MAST2 GSTP1 STUB1 RPL27A MARCKSL1 KBTBD2 NPAS1 ZMYM3 PDCL3 TXNDC17 EPC1 RABGAP1 VPS33B ANAPC1 C6orf89 RFXANK KMT5C CCDC6 ATXN10 TFB2M FIS1 LRRC61 ANKZF1 KRT31 BAG5 HSPA1A PPP6R1 OS9 RPL18A MFF RUSC2 IL17RA BBX ATP6AP1 WDR3 LRRC8A RAP1A SERGEF ZDHHC5 POMP RANGRF INPPL1 CZIB ATP6AP2 TRPC4AP NDUFC1 NUP153 PMM2 TRIR TEX264 CD63 SLC4A2 OCIAD1 RPS27A RPL36A HSPA1B PDHB NDUFC2 OXT TOM1 SAT1 AK1 TPI1 SPRED1 SIPA1 DNAJB2 SUZ12 IK IMMT GNB2 SLC3A2 ARF5 RPL27 MED29 CDKN2C TMED7 SRSF7 STAU1 RAB2A TBCD APLN RNF7 CLPTM1L XRCC5 FH RAB5IF ARHGEF1 TBL2 SUCLG1 G3BP1 LAMTOR5 MAP3K11 SYF2 SLC4A1 RSL1D1 IPPK YJU2 TMED9 ARHGAP9 ZNF263 CRMP1 ADH5 THRAP3 YME1L1 DECR1 PRPF6 PEMT CCT5 ZNF76 SNRNP27 PSMD13 PRDX1 NUP188 SPATA2L DRAP1 USP14 LIN7C SDCBP SP6 PEF1 CIC NCBP2 EAF1 NFKBIE CTNNBIP1 JTB BTF3 MRPS15 GSK3A HINT1 HDAC1 PGK1 VTI1B RIC8A SYPL1 TMEM258 XPO1 TRAPPC1 UHMK1 HECTD3 PSMA3 MYL6B C1D NPRL3 LSM6 ATF6 RPS28 SHLD2 PCNP COASY PRR13 CAP1 WDR81 GTF2B DUSP23 DEDD2 UBL5 GEMIN6 MRTFA PKP3 DYNC1H1 EXOC7 IMP3 COMMD4 LIG1 PDK2 TM9SF2 ARF4 ZFAND5 NIPA2 PTMA TUFM MAN2B1 PEX19 EIF3D DIABLO MARCKS SNRPC MAP3K3 EMC6 MAPRE1 WHR1 EIF3L ZBED5 TESK1 COG4 PSENEN ANAPC16 DYNC1LI2 DIMT1 TARDBP COX6A1 GSTO1 LENG1 NPBWR2 TNIP2 CDC23 POP4 DNPH1 CSNK2B SUPT5H EIF1 AIMP2 FDFT1 MRPS18B PITRM1 QTRT2 CCT4 TRMT112 CAPN1 ITIH4 PYGB GOT1 MED12 COL16A1 ZBTB4 COG1 PDCD5 HMBS TBC1D14 CLSTN1 FOXJ3 RHBDF1 SERTAD1 NCKIPSD ZBED1 GNL1 PSMA1 EMILIN1 UGP2 ATP5PO PSME3 ZSCAN21 RIPOR1 PREB DDAH2 DPM1 EIF2B4 NFKB1 DBN1 MYBBP1A CCDC12 YIPF4 PRPF31 IRAG2 UBB CREG1 YIPF5 RHOB NDOR1 KLHL36 NDUFB1 GID8 TSC22D1 NDUFAF3 TRIM62 AK2 SLC25A6 ZKSCAN5 GIPC1 CFAP298 DPP3 CCM2 PLVAP WAC STAMBP CKAP5 MSRB1 COX5A SAC3D1 EEF1G TJP1 AMOTL2 VDR ITPA CALY SGTA YY1 RNF167 TUBG1 TAB2 GMPR2 NFIC ARF1 RPL31 FAM174C CCNI PTPRU ELAC2 ELOA NCDN MDH2 ITM2B ZNF668 ZFAND3 TRIP12 RPL26 PLK1 DYNC1I2 SRP72 RBX1 ACTR3 PPP2R3B CUL4B ATP6V0B MUTYH MOGS ATP6V1G1 HIP1R SLC25A29 H3-4 PTMS CTSB POLE4 HNRNPK SLC41A3 SLC7A8 TIMM8B ZNF213 DSTN ANXA2 DAG1 PRDX2 C1orf122 AHSA1 XRCC6 ALKBH6 CYFIP1 NDUFA8 POLR2B LSM14A RPL35 ZDHHC7 NARF SETD1A BUD13 CFL1 RBM3 IVD SRSF3 PTBP1 MCAT PARK7 ATPAF2 SERP1 APEX1 CYB561A3 MANF SFPQ NFE2L1 MVK MED4 BSDC1 CREBBP RFNG TAF12 TBC1D22B USP3 SIX5 MYDGF MED26 ECHS1 SCMH1 ACTN4 OSBPL5 UBE2D3 MED10 P3H3 RPL37 TAX1BP1 TMEM184B RASSF7 PCK2 SPSB4 AIP RCC2 SRP9 DHX38 CIMAP1D SEPTIN9 TULP4 TRAPPC6A LMNA SZRD1 GLO1 LARP4B UBC MTCH1 RTN3 C6orf47 ZMIZ1 RPL32 LDB1 SRRM2 DPP8 RGS10 RPS14 ABHD14A TRIP10 PTDSS1 SPINT2 MRPL51 ADAM15 TAGLN2 SCAMP3 ELL ATP6V0D1 DYNLT1 EIF4H DDX5 EHD1 YWHAH FBXL12 SETD2 GPS2 DENND2D NGRN NPEPL1 CLIC4 FOSL2 PEBP1 TCERG1 H3C7 TNK2 RDH14 FBRS PLEKHO2 HMGB1 ERCC3 ZNF687 BCKDK PUS1 TXNL1 DEXI RABAC1 NEDD8 TSPO PTTG1IP HSP90AB1 ZYX WDR6 SNRNP200 PSEN2 MAZ SPCS1 RTF1 SPTSSA NDUFB8 ARIH2 ELOC MAP4K1 C11orf58 PXN PLPPR2 KLHDC4 NRF1 DNAJC11 MRPS31 DLG4 CAST NDUFS6 TREX1 AP4M1 TBCC SHOC2 PXMP2 CGGBP1 SCNM1 PEPD WSB2 MRPS35 HYAL2 COMMD7 S100A13 MAN1B1 POFUT1 PTP4A2 HNRNPM HYPK GBA1 RPL7A ATP5MC2 CNPY2 MANBA SPG21 TOMM70 PTP4A1 NPRL2 RPL37A GPX7 ERGIC2 SMIM29 MAP3K12 UQCRB CCT7 SLC12A9 SIT1 KLHL42 GATAD2A MED11 SEC31A RBM10 LTBP4 CTSA RCN1 PRPH OPTC ARAP1 FOXO4 SSR2 MORF4L2 DDT CHAC1 AP3D1 GRK2 PSMB1 EIF1AX SELENOK BZW1 S100A10 PDZD4 STRAP FKBP2 HMG20B TNIP1 VAMP8 PARG AP5M1 CCT2 GOLGA2 DNAJC7 RRM1 DKC1 ELOF1 SNCB MRPL20 LPIN2 IER3IP1 CPSF3 WNT7A SETX PSMD4 TRAP1 STK40 GTF2A2 HARS2 COPE HSPA5 FBXW11 SLC35A4 TCF20 TNS3 PPP2CA PRKAG1 NKAP FAM162A HELZ TINF2 FOXP4 TMEM248 TCEA1 RAF1 SNRK TM9SF3 CWC15 SH3BP5 CSNK1G2 HMGN1 EBAG9 POLDIP2 AHCY PRKCSH RNPEPL1 EDEM1 LTAP1 GRHPR PFDN5 RIN2 PSMD6 CRELD1 TP53I13 TMEM54 C9orf78 AAMP CHSY1 CLINT1 HGFAC THAP1 TMBIM1 PPP1CB KCNH3 SEC22B IVL POLR2E RAB7A SNRPG YTHDF2 SYNE4 HDHD5 ANAPC11 CES2 NUDT1 SMARCA4 HNRNPH2 CNN2 NIBAN2 EGLN2 RAC1 TGOLN2 RPL35A FKBPL HOOK2 VCL HCFC1 TES COX14 DTX2 PSMD7 NSDHL BLOC1S6 RACK1 SERPINB1 NOB1 RANBP3 PPP1R15B NPC2 PHB2 UTP6 DMPK MAML1 DAP3 RBCK1 CLIC1 MAFB GCN1 PDHA1 ATG4B TIMM21 NECAP2 TMEM87A ADD1 NARS1 COPS2 TBC1D13 CHCHD10 HSP90B1 SPRR4 LBH PTRH1 SCAP MYH3 ECI1 SAP18 TELO2 SF3B1 CLK3 YWHAZ CORO1A HDGF ITPRIPL1 FRMPD1 TOMM20 GCC1 CIMAP1A ZNF319 CSRNP1 DHX30 TOMM40 GMEB1 CHTF8 NAGK BEX3 RBM8A CLPX RITA1 ECH1 BMS1 HNRNPR PLEKHA1 SSRP1 SUN2 USP19 NDUFB6 ADAM33 MBTPS1 FMR1 NAGA CINP STK25 GALNT17 ZNF574 GNAS CMPK1 SNX17 HSD17B14 ORMDL1 DCTN2 SCO2 MECP2 GNPAT EMC3 HNRNPA0 ETF1 HCFC1R1 ANKRD9 NAP1L4 USP33 MMADHC ACAD9 CYTH1 VASP ELF2 BCL9L RBM15B UCP2 CLDN4 PPIB CTDSP2 RSPRY1 PDCD7 PPP1R12C UBR4 AFF1 VPS39 RNF10 NFYC ST13 LZTS2 VPS26B GLOD4 ATP5F1B RNASET2 KMT2E RPS24 TTC27 SF3B6 IAH1 PYGO2 LRP10 PTPRS MRPL18 ARL6IP4 BCAR1 PDCL TMEM175 RAD23A RWDD1 HTATSF1 SAP30L ITGB1 MPST JUND NUDT16L1 ACTR2 ATP6V0C THAP7 RPL29 MAEA RBM4 SCFD2 PTPA GPBP1L1 TFB1M ACOT8 UTP11 RNF2 ZBTB35 CHMP4B LAMP2 PPIE CRBN AP5S1 NDUFA6 OLA1 DYNLRB1 NKIRAS2 MED22 NR2F1 RRP36 DDX50 ACAA1 GSTK1 PUS7 NR1H2 LRPPRC CDYL CMSS1 DCTN1 CDIPT ARL4D HNRNPC SRPRA CALCOCO1 NSMCE1 DOLPP1 PTGES3 TRAF2 GTF2E1 NCOA1 UBE2D2 UQCRFS1 PSME1 TMBIM4 LMBR1L ATP5PF ZNF385A DERL2 SYNGR2 UQCR10 DEPDC5 CD27 BSG DNAJB6 EMD UBA5 MRM2 SLC10A3 SBNO2 NDUFAB1 MTG1 ESD ENTREP3 SNX3 PPM1A TMED1 FAM110A MRPS16 MRPL16 MAPK14 APLNR AKAP13 PCBP2 POP7 LTA4H POU4F1 MRPS21 SMPD4 METAP2 CD22 SPCS2 SRRT HMOX2 RPL3 SNRPD2 ACSL3 ATP5F1A PLPP3 VPS45 ACBD6 IWS1 CACNA1B GALK1 MAN2C1 SSU72 COX16 USP39 SRSF2 CSTF1 LILRB1 BAZ1B ARCN1 LAS1L GNL2 NEU1 INTS5 SPRN CERT1 DRG2 WNK1 LYPLA2 RPL12 MAD2L1BP CARHSP1 YTHDF1 GGT5 CNOT3 STRN4 FRS3 INTS11 CERS2 FLOT1 POR CDC42SE1 PITPNM1 ISCU GNL3 POLR2G NENF DDR1 GOLGA5 APEX2 GUSB EIF4A2 DAZAP1 RBM22 GCA PHLDB1 CTDSP1 MYLIP CYSTM1 ZCCHC8 NDE1 TSC2 CORO7 BRMS1 UROD EIF4A3 DNM2 SRPRB UBE3C HSPD1 ZC3H15 TECR EIF4G1 ATP1B2 DHX57 PIGG TUBA1B LZTR1 PSMA4 MEGF6 MRPL48 VAPB ACIN1 JUNB TRIP6 PCIF1 BIN3 VCP HLCS UMPS CNOT10 CCT8 PPP6R3 PPP2R5C SLC25A44 HSD17B10 WBP11 VDAC2 RPL14 RAB5C MRPL49 C1QBP APLP2 NDUFAF2 PRDX4 SIPA1L3 ATP6V1E1 NUPR1 CD2BP2 NDUFA12 COPB1 FAABTP CNDP2 UBTD2 PGA5 TMEM51 ATP5PB OGFR TTC4 UIMC1 DTX3 TRADD CAMK2G RBMX PSMC6 SS18L2 BMP7 ERBIN LGALS1 HINT2 KCMF1 ANXA4 ZNF646 PRPSAP1 BRAT1 MTX1 DHPS STK35 TAOK2 ANXA11 ABI1 MRPL22 NDUFV2 MRPS5 PSAP TNFRSF10C MGAT1 HSPH1 KIF1C TMEM94 PSMD9 MSANTD4 CSNK1D GADD45GIP1 PICK1 VAMP5 UTF1 BRI3 FAF2 TOR3A TBCB DNAJB11 GDI2 SNRPF CFDP1 MCM4 CCT3 EIF3K CHST12 NFE2L2 RWDD4 ATP5MJ COA3 SIDT2 AKR1A1 H2AZ2 TRIM35 CIAO2B PAIP2 MSI1 TALDO1 ARHGEF18 PRMT2 ARPC3 SF3A1 UQCRC2 ITPRIP ABHD17B DUSP12 LTBP3 PEA15 REG3A FXR2 ZNFX1 TKFC SRSF9 POLDIP3 PGF CPT2 KDSR FOXH1 SLC25A3 TACR2 ZDHHC8 SPATA25 TFF2 ZNF140 KATNB1 LAMTOR1 STOML2 GLRX5 SMARCC2 MVD CDV3 IMPDH1 CISD1 ZNF451 HOMEZ COA4 HSPA9 PACSIN2 SLC6A12 ANXA7 PRADC1 LARP1 RPL38 PEX16 B2M HEXB CDC37 ZC3H11A ABHD16A PELO NDUFS3 HNRNPDL ATP13A1 ARPC2 ATP1A1 BICRA NUCLEOLIN GATD3 NHSL3 CRYBB1 MARK2 TWF2 MAPK3 ANP32B IER2 SNW1 E4F1 DHDDS NDUFA7 PKIG DNAL4 H3C12 PMF1 SNRNP70 YIF1A PRRC2C TNFRSF1A CDK4 IQSEC1 MZF1 GTPBP1 CCDC14 MRPS18A BLOC1S2 ZMYM4 CSNK1G1 PIK3R2 DCTPP1 RAP1B COMT SPRYD3 ATOX1 CTNNA1 ACAA2 SOX10 EPB41 ABCE1 STX12 SLC61A1 RMP64 PHETA2 REPIN1 RNF146 DNAJC8 EIF4G2 DDX47 CHMP7 FHIP1B SSNA1 RPL10A SND1 SELENOS YJU2B PSMA6 TMSB10 NDEL1 CD46 COPA RALBP1 AP1B1 STARD7 ZDHHC1 NOL12 MGAT2 UFM1 RPL30 CD81 TGFBRAP1 ST14 SLC37A4 SSR4 RCC1L CAPZB RTCB PTDSS2 POMGNT2 RRAGA NNMT HMCES GPN2 AGRN USP7 SLC12A7 UNC50 P4HB CHCHD2 COXFA4 RHOT2 TMEM161A UQCR11 GGN SPAG7 SEC61B GBF1 TRMT10C KAT5 GOLPH3 AXIN1 ZNF580 RBM19 DDX27 ATP5F1E ISOC2 DDX18 CDC50A HADH RPS15 RNH1 FMC1 CHD4 MICAL2 RPL10 ATRAID NKAPD1 RTN4 GIT1 PSMB6 CBX3 COX7A2L COPRS PDIA3 UBE2Z PSMD2 SLC27A1 UBAP1 ARHGEF17 MYL6 UBXN4 PPP3CC UBE2J2 KIF22 ASNSD1 EXOSC5 EMC7 PNRC2 GTF2E2 TMEM185A FAM219A CHPF TMEM50A TECPR2 SHD THAP11 SYMPK SH2B1 TMEM208 SLC25A5 MRPL3 RPL19 FKBP1A HDLBP CSNK1E RABGGTA UBA7 B3GALT6 ZNHIT2 VEZF1 OTOF TIMP2 DGCR2 SMG6 ATP5MF RNF130 PEX2 CPSF2 RAB10 TRA2A MRPL53 TMEM33 C11orf68 BUB3 STX18 SLC4A1AP CDAN1 PI4K2A UPF1 PHLDA3 APRT ATP5MG PARL PLSCR3 COX7A2 BBLN RPP38 ARL6IP1 GRK6 RNF149 RPS9 DCAF5 TWF1 MED19 TSPAN14 QTGAL CHCHD1 IFT43 B3GALT4 PIH1D1 SEC61A1 PINK1 APOA2 SEC23B WDR70 CORO1B CNIH4 SELENOW UBE3A STARD8 PDCD6IP MRPL28 TRA2B SELENOF TSPAN4 FARSA SLC2A8 FNTA BAG6 TLE5 PAK4 NDUFB10 P4HA2 KLC4 SDCBP2 MRPL32 PPP1R7 PTPN23 LSM3 TTLL10 ZNF282 SURF2 YTHDF3 CXXC1 CYB5R3 NOSIP ICMT SERF2 PPIH ASCC2 MARCHF7 PPP1R13L CDK5RAP3 CHCHD5 H3C6 RTKN TMEM14C LAPTM4A ELP3 SYK GUK1 NUP62 SMR3A TIMM17B SET FAM32A EBP CNIH1 C6orf62 PMPCB IFI27L2 ROMO1 FAM89B UBA52 TM9SF4 RELB NMRK2 SLC38A2 SUMO1 EIF2AK2 FBXW5 IGBP1 CAD ATN1 TMEM59 ZBTB24 RPL18 ARHGEF10L RPL23 HSPA8 FAM53C YWHAB ACTR1B DPM3 MAP7D1 BBC3 RALA SMIM12 SNTA1 TMX1 EIF3M POLL SUGP1 TCTN3 ATMIN RAPSN UBAC1 HNRNPH1 PRUNE1 PDAP1 SRF TAF15 TSEN34 SEC24B RNF26 TAAR5 NAP1L1 ATG13 TMEM60 SLC71A1 VSTM2L PPP2R5B COPB2 CCT6A OAZ1 PLA2G2D PCBP1 FUBP1 CCNY ELOB ARRDC2 XPO6 RPS18 SLU7 ATP2C1 MCFD2 PFKL CETN2 EI24 ARAF RPL36AL MRPL36 LDLRAP1 ACTG1 RPP21 RBM5 CTNNB1 CAPZA1 PMM1 CANX CLASRP NONO BANP BAHD1 NDUFB5 POLR2L METTL1 SEPTIN7 DNAJB12 USP5 RPL7
